Paper: PMC11992698
Gene lists read by software from the paper's tables and supplementary files (Rummagene). Names were converted to human gene symbols, whatever the organism studied; row order is not kept.

Column: 12887_2025_Article_5650.nxml-Table_3-Unnamed_0; 12887_2025_Article_5650.nxml-Table_4-Unnamed_0
Genes (6): HGF HOXB3 IGF1 IGF1R IHH SHH
